Paper: PMC8173178
Gene lists read by software from the paper's tables and supplementary files (Rummagene). Names were converted to human gene symbols, whatever the organism studied; row order is not kept.

Column: DataSheet_1.xlsx-Table_2-DEGs_based_on_immune_score
Caption: the lower the purity of the tumor. were distributed between -3422.599 and 3762.907 ( **Supplementary Table 1**)  Click here for additional data file
Genes (1647): GPR22 IL10 PRDM12 NLRC5 KLHL6 CD99 MSN MMP14 RIBC1 FYB1 CELSR3 RPE65 SELE SNAP25 LPAR6 LRGUK FCGR2A CHI3L2 CHRNA7 CCSER1 SYT1 COL8A1 ALOX5AP TUBA8 PTH2R PRF1 SP100 ZDHHC22 KCNC1 FAM177B SUSD3 PTCRA EMX1 RTN4RL1 RESP18 PCP4L1 CD70 COL6A3 PARP14 NXPH2 TLR6 LRRC73 CDH9 NELL1 PCDHGA6 RBP4 TRPC5 SLC16A5 NEFL HHEX DLX2 CTXN3 SLC14A1 SHISAL1 GNLY CX3CR1 INA VSTM2L OR2W3 TXLNB CD7 GFAP FES ACSL6 ALDH3A1 KIF5A CNTNAP5 BSN KCNK3 TRIM22 VASH2 ADAMDEC1 CACNA2D3 PNPLA5 SLC30A3 CFAP77 C20orf204 HLA-DQB1 CFAP73 CPNE9 HOXA4 COL17A1 HTR2C TMIGD3 CCL5 CNGB1 GPR83 AMIGO2 SPI1 FCN1 PILRA APOBEC3H SLC14A2 CAPS CD3E CSTA STXBP5L SIGLEC5 TAGLN2 SERPING1 PHF24 APOBEC3F GLRA1 EPHX3 ADAM11 GPR82 S100A2 IBSP SLC37A2 SHISA9 ALOX5 NFAM1 OSMR CD86 PAK1 CD44 SRRM4 TMT1B LRAT NEUROD4 SYT2 IRF8 C6 PRKAR1B CDH12 CACNA1E SCGB1D2 S100A6 PTPN22 FERMT3 OLR1 TMEM106A RSPH1 OR2L13 ADIG OXER1 KCNQ1 CLEC9A CACNG2 KRT17 RBFOX3 ADA2 TUNAR PARVG INSC SLCO2B1 SAMD9L WDR38 LPAR5 PRR15 VAMP8 HCN1 APOBEC3G CHRM1 RIMS1 TMEM154 DDN RGS8 AGBL2 SLAMF8 LHX6 KL CLIC1 NAIP ZFR2 ATP6V0A4 SYT4 SYTL3 RIPK3 GRM5 C10orf105 GRIN3A CD58 IFI30 SMIM32 HAAO DIRAS3 SNAP91 IFI44L CLEC10A MAP3K7CL DYNLRB2 KLK5 MYOF SPP1 SOWAHB THSD4 NGEF HSPB3 SMPX VNN1 GBP2 HSPA6 SAMD12 IL1R2 CCL2 BST2 ITGB7 IFI6 LILRB2 GLRA2 ISLR2 DNAI3 TNFRSF8 LST1 ARHGAP6 CPLX2 TMC3 PTPRT SIT1 GYPC VWA7 SPATA17 TLR1 GPR63 HOXC8 KCNB2 C4A COL6A2 UBD CORO1A HCRTR1 CIMAP3 MORN5 STC1 VWC2L NMI BLACAT1 TEKT2 FLNC SFRP4 SLC12A5 FCAR SPN FNDC1 PTER TLR2 ARHGAP44 NEUROG2 OLFML2B CD3D SIGLEC8 CRHR1 KCNJ4 S100A10 CLEC17A ABLIM2 MPPED1 DNASE2B KCNIP2 APOL1 KRT222 RNASET2 MX1 FRRS1L HMOX1 CHRDL2 EEF1A2 ACSM5 CHRM4 RGS7BP SLN LCP2 C7 TLR5 DLX3 ATOH7 BDKRB2 CD79B OPTC HRH3 ST8SIA3 CFAP99 ECHDC3 ADGRG5 CA7 NAPB SEC61G SCARA5 MYADML2 ARHGDIB MYO1F ADAP2 PIK3CG MMRN1 GUCY1B1 CXCR4 ADAM12 VSNL1 HUNK CAPG CFAP61 ESRRG CD4 HPCAL4 S1PR3 SLC28A1 CLEC2L PNCK CPA3 UCP2 DMRT3 MAP3K19 CPLX1 ST8SIA2 CIBAR2 KCNC2 FCGBP FAM163A SYCE1 THBD JAKMIP1 RIMS2 GLIPR1 HAVCR2 C1QA NLRC4 RGS19 VNN2 CD274 RHOV KRT75 PLCB2 NAMPT SH2D5 PLVAP STXBP5 TMEM156 GLS2 PLCG2 TGM5 PTAFR CFAP100 DLEC1 RUNX1 B2M LHFPL5 EFCAB12 STMN2 CRH FGL2 C5AR1 GPR150 XKR5 LRG1 PIK3R6 OPCML C8orf34 PLA2G7 ATCAY HS6ST3 DCLK3 SNAI1 RAB3C CIITA CEACAM21 IL1B PLBD1 ZNF99 NUP62CL KCNK12 ISG15 HLA-DQA2 FPR1 SLA IL12RB1 C4orf50 LRTM2 LILRB4 TAFA1 GUCY1A1 DDIT4L LCK MUC6 LHX3 LAIR1 CFH KYNU CCL17 EPHB6 RIMS3 SAA2 SNCG PDLIM1 HTR2A CCRL2 HSPB6 CARMIL2 FNDC7 GPRIN1 P3H2 CYTH4 GPR132 DLX1 MORC1 CD37 CPNE7 SERTM1 PTGFR GRIP1 PDPN HACD4 CYTL1 ITGA5 FBXO41 TLX1 RASSF9 SIGLEC7 CEBPA GABRA1 OPN4 SULT4A1 AGAP2 HPCA MATK ATF3 LGALS9 RPRML ENTPD3 RGS18 CFAP300 CBLN1 RNF135 ATP8A2 SIRPB1 RNASE2 UCN2 IER3 HERC5 TCIRG1 CREG2 IGFBP2 GATA4 IL2RB A2M CCN1 RYR2 GAD2 WWTR1 KCNK9 PTPRC MCUB SPAG1 CCL4L2 SSTR2 NKG7 TBR1 TMEM272 NECAB1 UNC13C GABRD CORO6 CYBA CTSH KCNE3 RAC2 RCSD1 ZCCHC12 MSR1 CCDC177 IL1R1 GLIS3 CD300LG CRHR2 DMRTA2 STAR ASGR2 THEMIS CSF3R FPR3 ELF4 PODNL1 CNTNAP2 VIP SNX20 CBLN2 C4B SLC16A3 CDK5R1 CELF4 RAB42 RIMS4 IL18 CFAP54 PRDM8 CFAP276 ZNF385B PI16 SYT13 CASP4 ITPR1 UNC5A HLA-DQB2 HOOK1 EVA1C CYSLTR1 ACP5 TRPM8 SDR16C5 TBXAS1 HLA-E KCNV1 HCST DSC2 TPBGL CACNG3 PLEK CTSW PRAM1 PLCXD2 TMEM71 TIPE2 REM1 CYP4F12 MRAP2 DOCK2 KCNS2 PPP2R2C CCL4 MICAL2 GAPT LRMDA SMIM43 SPINT1 PRSS3 APOC1 RNASE4 HSD3B7 PABPC1L2B SIPA1 MC4R MYZAP RBM47 AK5 TEKT1 PTGS1 COXFA4L3 TPSG1 DMTN GJD2 SYT16 KCNA1 P2RX5 CARD16 SH3TC1 ARPC1B SNCA CH25H EMP3 EVI2B HMCN2 APBB1IP IFI44 VCAM1 AREG B4GALT1 PLD4 OPRK1 TAGLN3 CCR1 CUX2 C1QL3 STAC3 TNF SAA1 CXCL10 SOCS1 GRIP2 LRRTM1 OSCAR PTPRR HS3ST1 WNT10B BCL11A OTOS GSDMD CD8B PWWP3B SLFN13 TMEM37 MYT1L CTSC HPSE MMP3 SHISA6 OCA2 EPN3 LILRA6 PIK3R5 CXCL8 ANG TMEM150B VENTX EPSTI1 FRMPD1 HK2 PLA2G5 HOXA2 THEMIS2 EPHA10 HTR1B TMEM132D ASCL2 ATP8B4 GPR179 DENND3 TTC29 TEX26 OASL C3AR1 BLNK S100A11 ZFP36 C19orf38 CYBB AMZ1 ANKRD22 TNFAIP3 ID3 SPNS3 PTGER4 TESPA1 TOR4A TMEM151B GEM PLAUR GABRA4 CCR5 TYROBP ASIP AKAIN1 PDE2A ANO5 DHRS3 UNC13A OPRD1 SLC10A6 BIN2 MICB SIGLEC11 SV2C PLP2 MAP4K1 COLEC12 CFAP57 PAK3 GIMAP2 RGR STAT5A OSM CAMK1G S100Z ACP3 LYZ SERPINI1 OLFM3 RASGRF2 APOBR OR14I1 CPVL ZNF98 CORO2A FOXJ1 FABP4 GALNTL5 IL2RA ABCC3 ANXA1 GRM7 TRPC3 MPEG1 TYRP1 PLAAT4 ARHGAP30 SH2D2A PNLDC1 EFEMP1 PLAC8 CYP26B1 LILRA2 GPR17 DIRAS2 ARHGAP9 TENM2 ABCG4 SYNC FCGR1A OR2I1 RPH3A INPP5D MYOD1 CABP4 RAP1GAP2 BHLHE22 RASD2 BTK ANO4 CD69 CABP1 NCR3LG1 HK3 F13A1 CA10 ADGRE1 DAPL1 CALHM1 NYAP2 PARP9 ALPK1 TRAF3IP3 LCN9 APOH ELOVL4 SLAMF6 CST7 UNC93B1 GABRG3 PAQR9 CIDEA CLEC5A S100A4 EMP1 P2RY12 ARHGAP45 ITK SHANK1 CHGA MNDA EPHX4 CAMKV IRF1 MAP1LC3C PRKCB STAB1 DGKE CA3 HLA-B CD163 GPRC5A LTB VSTM2A THBS1 APOBEC3D HPGDS CAMKK1 CD180 PNMA5 GDF15 CALY PHEX CASP5 GRM2 MAST1 NABP1 G6PC2 MMD2 TENT5B HOXB2 SIGLEC9 PLEKHS1 HCN4 FGD2 ITGAX COL2A1 DRD5 CRTAC1 CFAP45 CASS4 HCK KCNH5 HLA-C RAB38 CTSS LINGO4 HOXA1 IRF5 PCDHGA12 SEZ6L2 SBSPON GABRB2 B3GNT5 C1S PTPN3 SNCB CDH18 TLR7 GFRA1 APOBEC3C SLC60A1 CXCR3 MADCAM1 HTR1E DENND2D ARHGAP4 MMP19 CCL1 SLC17A9 EPB41L4B INSL5 CCL8 CFAP144 SOCS3 MGAT5B SRGN GLP2R TCEAL6 CEBPE VAMP5 MS4A6A SAMSN1 SYP DYNLT5 NCF2 TNC ENC1 HFE PRRG3 RNASE6 CAMK2A EMB LEMD1 CD48 CCL3L1 DGKK NEFM SLITRK4 CHI3L1 TUBB6 GNG3 GALNTL6 PRPH2 GSDMA PCDHGA3 ELAVL2 JAK3 ACTL6B IL2RG P2RY13 BICDL1 DHRS9 IGLL5 GRP CNTF WDFY4 TASL LILRA5 RXFP1 SOSTDC1 VWA5B2 VSTM5 SPRN GPR12 SERPINE1 PTPN20 SHISA8 MRC1 MYO3B TGFBR3L UBE2QL1 IL7R CEBPB LILRB3 C1QL2 IL16 IL15RA PLAAT2 HLA-F CD52 AOAH DNAAF3 CYP1A1 SLC8A2 SHC3 LAIR2 NSG2 TFCP2L1 GBP5 IQSEC3 GPR26 HTR1A ADCY1 TNFAIP2 CDH8 FOLR2 PDE1A TNFSF14 RAB3B TP63 CDCP1 GRIN2B ISG20 SERPINA5 TNFRSF1B SIRPB2 CASP1 CCL20 EPHA8 FADS6 STXBP2 MCHR2 LIPM C11orf21 PACSIN1 ANKRD33B NCF4 BCL2A1 SST MMEL1 ESYT3 COL3A1 INSM2 CPAMD8 SIAH3 NEUROD6 EGF JAML RPS6KA1 SYN2 NELL2 MYH7 ADTRP MTUS2 MAN1C1 C1orf87 GPR183 SOHLH1 CSF2RA TGFB2 GRIN1 LHX5 LILRB1 PLEKHA4 SCIN TMEM63C C7orf57 PSD COL14A1 AMER3 PPFIA2 CYP19A1 GZMA MAOB IL15 WNT7B PARP15 NWD2 CRYBG1 RASAL1 CTLA4 RASAL3 FUOM MILR1 KLHL1 SCN2B PRMT8 MRGPRF ARHGAP15 MZB1 TMPRSS9 KCNH7 NRIP3 SOWAHA MPP7 DOK6 NIBAN1 CFD KLHL34 EBI3 RDH10 S100A8 SLC17A6 CCNO CNNM1 SLC2A13 TREM2 PYCARD UNC79 TCEA3 FBP1 LTBR CIMAP1B HLA-G LNX1 SLC38A8 PTX3 NTS AMPH GABRB3 KLHL14 MAP3K9 CYP21A2 ANKRD34A OGDHL KCNK13 SAPCD2 TNFRSF11B PDCD1LG2 MEPE RAB15 NRSN1 KCNJ11 HLA-DPB1 SCGN NMNAT2 CEBPD ITGB2 BATF TIMP1 NRXN3 CD300C NRGN KLK7 CFAP95 PVALB CD53 CKMT1A DENND1C SLC15A3 TCIM LSP1 STX1B COL8A2 BEND4 GPR160 SEZ6L TKTL1 SYN1 SLC1A5 PNPLA3 CACNA1I TMEM119 ATP2B3 EPHA6 ICAM5 ANK3 SPTB PLAU SCG5 FXYD5 LRFN2 INHBA CA11 HLA-DQA1 ERP27 SLC7A7 NFATC2 SYT7 TNFSF18 AGR3 TMEM271 NCF1 SLC47A2 NPM2 CHRM3 CARD11 CATIP ACTG2 GJA3 BEX5 MAP7D2 SVOP DBH TMEM130 CFI NEFH BLK NCMAP TLR10 RIBC2 CEACAM4 SMIM10L2B CCDC81 ST6GAL2 RGS7 SCRT1 SYNPR SCIMP DOCK8 APOL4 SECTM1 RNASE3 CHN1 SLC32A1 CXCL6 NEURL1 FAM181A RIMBP2 DLGAP3 FTL DNALI1 ZNF474 PCDH8 IL4I1 RAP1GAP GRM4 MCF2 COL4A6 DNAI4 GBP1 CHGB CHRNB2 TNFRSF1A CDH22 CD226 SMYD1 LAMP3 CXCL11 ATP2B2 CLEC7A ARHGDIG P2RY6 SYNGR1 KCNK4 IL6 C14orf180 KCNK1 P4HA3 IGSF6 GADD45B CCL19 PLEK2 VSTM1 GADD45A C1QC CD1C BARHL1 KCNJ6 ANXA2 TMEM196 RHOH GJB6 SLC7A14 LILRA1 BTBD19 OAS1 TCAF2 GALNT5 CCR2 EPCIP PSMB9 ALOX12B SLC9A2 BHLHE41 SH2D4A BHLHA9 GPR34 NKX2-5 ECM2 RSAD2 MYO7A HLA-DRB1 CFAP107 PPEF1 GPR61 GLT1D1 LTF CCL3 SYNGR3 PSORS1C1 TMEM176B LPCAT2 TMC8 SCRT2 RTN4R MFAP5 CCR7 IL13RA1 SYT5 CNTN4 CNTN6 GPR84 FCGR3A ST8SIA4 SIGLEC14 C1QB ACVR1C SLC6A15 TC2N ANKRD55 RALYL FXYD7 TRIM38 CCL18 VIPR1 TRIM67 CD109 SDC4 EIF4E1B CMTM7 NCDN WSCD2 ST14 MMP24 PDE6H CAMK2B RGS10 TRHDE LRRC25 TNFRSF12A HAMP DEF6 PNMA3 CHRM2 SHISAL2A PDLIM4 LPO GLP1R ASIC2 MAS1 ANKRD34C MYBPH PRKCG VAV1 RARRES2 GPNMB PROKR2 CBLN4 AEBP1 PNMA6F ARHGAP25 C1orf162 HCLS1 ANO3 SLC26A8 CD300A RAB6D MS4A4A KRT31 NR4A3 NPTX1 NRROS SRPX2 SLC6A17 RAB3A OLFM4 GDA SERPINB1 SHISAL2B DACH2 CDK5R2 PEAK3 SLC35F3 PIK3AP1 CP CD33 TNNT1 OLFML3 AQP1 CAV1 CYTIP VDR CARTPT C19orf84 PCDHA8 ZBP1 TMEM52B ESM1 HLA-DPA1 CLDN23 AKAP5 IL1A RSPH4A STXBP1 FGF20 SLC6A7 TFEC LCTL KCNG3 AKR1B10 KCNJ9 CKMT1B ICAM1 ACAN CCDC146 NLRP4 NALF1 INMT MRC2 PPFIA4 NGB TAC3 FOSL1 DTHD1 HTR3B TNFSF8 TMEM179 HP C16orf54 ITGB3 CFAP96 ADAM28 FCER1G RAMP3 TNNT2 SP140 POU6F2 ITGAL DYNC1I1 UPK3A FAM81B DOC2A CD300LF COL26A1 GABRA5 IKZF1 CRB2 PHYHIP FRMPD4 TRMT9B DLGAP2 LRRC18 RIT2 SAMD9 LBP CLDN7 SCN8A MAMDC2 DOK3 ADAMTS15 KCNA4 RIMKLA HAPLN1 TMEM171 SV2B NLRP3 DPYD GMNC MYO1G CD14 LRFN5 ERICH5 SERPINA3 S100A9 HECW1 PABPC1L2A RGS4 ST6GALNAC5 XKR7 C3 LRRN4CL CRYBB1 CARD9 ZC3H12D PDE6G LCN15 SP9 TREML1 PCSK2 IDO1 CYP2S1 BATF3 PCED1B CD72 PI3 LCP1 IL6R CCL21 SLC17A8 PAX7 PIRT HLA-DOA APOL6 STX11 HLA-DMA GIMAP4 CYP4X1 CD74 EGR4 FOS RHBDF2 CEP170B PPP1R14C NNMT SPOCD1 CXCL9 FGFBP2 PCLO SLC4A10 HLA-DRA LILRA4 P2RY8 LUM PPP1R42 GABRA3 RTBDN FRAS1 FRRS1 SCN3B NAP1L2 LEFTY2 GFOD1 CLEC12A WAS SOWAHD C1orf115 GBP3 RTP5 FGFBP3 CTSZ SPEF1 PAX5 LTBP2 TIMD4 CD2 MSLN SELPLG SASH3 KCNH4 SPMIP5 PLSCR1 GPSM3 GZMK CELF3 TAFA2 CAMK4 LYL1 MMP9 PLB1 CYP4F3 CCK TNNI2 SOD2 CLCF1 GNGT2 KCNT1 GREM2 ARL11 MS4A14 COL4A2 PITPNM3 TRPV6 KSR2 PTPN7 TYMP IL27 MAP3K8 CLEC18B ITGAM UNC80 OAS2 ALOX15B CCL22 LHFPL2 STXBP6 CLVS1 DAPP1 DEFB124 CHD5 KLHDC7B KCNS1 SHANK2 CLEC2B C1RL CD300LB HIPK4 FBXO32 SYK SLAMF7 TCERG1L INSL3 RIIAD1 LYPD8 MARCO CDHR5 MGP OLFM1 CACNB1 JPH3 ABCC8 RUNDC3A PTPRN HLA-DMB RASGRP4 PCDHA5 ITPKA HGF MS4A4E FPR2 PSTPIP2 SLITRK1 TREM1 STAT4 SQOR KIAA0040 CXCR2 SP140L TEAD4 KCNH3 SIGLEC10 VIM STEAP3 RFPL2 TMEM61 VGLL2 GSDMC KCNJ3 CD84 RTP4 CRYM VSIG4 FCGR2C PDCD1 LIF EGR2 GNG13 IFNLR1 CCDC200 RBFOX1 CDHR1 XKR4 KCTD16 APOC2 DNM1 PCDH20 CD5 DOK2 FAM81A L1CAM ITGB4 GBGT1 SERPINA1 FBXL16 CSF1R LOX TCF24 COL4A1 APLNR MS4A7 SLC2A5 C2 CHRNA4 LY86 MMP7 SIGLEC1 KCNAB2 HTR5A COL1A1 CHRNA2 C11orf87 RAB32 TLR3 RUBCNL GPR65 LINGO2 C1R CLVS2 ANK1 CCBE1 IL10RA GZMH ADPRH GPR6 JCHAIN TLR8 ZNF676 MEP1A GDF5 TGFB1 PAK5 FAM20A CCDC89 STYK1 HTR6 NEUROD2 FGF13 SFN GZMB SRRM3 RGS1 CSF2RB PYDC1 CAPSL PTPN5 SLC27A2 SLFN12 GNG12 CFAP43 CDKL2 CPED1 OTOG PLXDC2 CLEC4G CACNA1B AIF1 LAPTM5 CMPK2 CDKL5 FCER1A DRC7 S100A3 NCKAP1L IRF7 STX1A LY75 ECRG4 ADGRE2 RUNX2 FBLN5 KCNJ12 CISH PRSS23 MX2 ZMAT4 LAT2 PAK6 PAPPA2 LY96 CYGB PRTN3 PYGL TUBA4A CACNG8 CD79A SSTR3 LYN NPAS4 SLC7A4 GMFG MAL2 CCKBR KCNAB1 SLC17A7 PTPN6 RUNX3 NPC2 AR IL12RB2 SLC11A1 MATN2 KCNJ5 FCGR2B FAM163B IL1RN GABRG2 KIF12 PLA2G2A CHIT1 NSUN7 CALHM6 CD68 SCN7A CHRNA9 SCN2A GNA15 HLA-DRB5 ABI3 C3orf80

Column: DataSheet_1.xlsx-Table_2-DEGs_based_on_stromal_score
Caption: the lower the purity of the tumor. were distributed between -3422.599 and 3762.907 ( **Supplementary Table 1**)  Click here for additional data file
Genes (1486): OLFML3 CCSER1 LRRC25 DNALI1 MRGPRF GPSM3 MT1M C4B FXYD7 UPP1 CD180 PLAC8 B4GALT1 ADAM12 SKAP1 IQSEC3 MYZAP F2RL1 RHOH ATF3 TMEM156 SOD3 GBP5 IL1A ADIG HCK COL4A1 FPR3 CCL3 CCR2 SUSD3 HAAO CORO6 GRIP2 SH2D5 SPI1 RAB34 JAML HLA-DRA RNASE2 ZMYND12 CNTNAP5 RNF135 CTHRC1 NRROS RGR PINLYP MAP3K19 INPP5D JCHAIN SPNS3 LRRC55 NCR3LG1 FBLN5 S100A4 CAVIN1 C20orf204 NUP62CL CPLX2 NCF2 SPA17 PLA2G5 TCEA3 CYTIP ST8SIA2 ASCL2 LILRA2 TMEM37 ANG LPO OTOG SERPINE1 GYPC LEFTY2 LCP2 CPLX1 CFAP300 NELL1 TNFSF18 IL12RB1 KCNT1 HSF4 PRDM12 APOBEC3C SYT1 AKAIN1 GCH1 CYBB PIRT JAK3 TYMP TMEM154 LGR6 CPA3 TNC VAMP8 SPAG17 NCOR2 COL8A1 EGR1 SCNN1B PDLIM1 CPQ CD48 VAV1 SLC2A10 CD14 PTPN22 HLA-E TNFRSF12A NPC2 LTBP2 NEFL F2RL2 CFAP57 DOK3 DENND1C CSF2RB MAS1 MSLN STAT5A C11orf21 S1PR3 TXLNB GPX8 SDR16C5 CYP2S1 BTK CNGA3 ST6GALNAC2 CLVS1 IGFBP3 B3GNT5 TFPI2 AMH TLX1 TC2N CRB2 LRMDA SMIM43 OSCAR RGS4 COL8A2 CXCL9 TNFRSF1A PLB1 HLA-DPB1 PLEK PNMA6F CXCL6 LRTM2 SPTLC3 TMEM52B SNAP25 GLP1R PLAAT2 C16orf54 FOLR1 PLXDC2 FIMP1 GATA3 ADGRE2 GLRA1 PTPN6 PDE6A HLA-DQA1 MYL9 C2 NPM2 CD226 TMEM132D ST8SIA4 SLFN13 IL4I1 CAPG LTBR CHGB GZMH HAMP TRIP6 CCN4 RARRES2 RAB3A KCNK13 NNMT ADAMDEC1 PIK3R6 PTPN7 SLAMF8 PLBD1 CELSR1 RFTN1 STYK1 HK3 CELF3 DCDC2 KIF26A NLRP3 PRSS23 FABP5 CD248 XKR7 CD52 SH2D4A FYB1 KRT75 CIBAR2 APCDD1L ATP8B4 TLR5 HACD4 GPR84 RAMP3 ETV7 HMOX1 PACSIN1 CCR1 ALOX5AP NIBAN1 CCRL2 CLIC1 NFAM1 PDE6G CPVL CASP5 GIMAP4 PTCRA SCN3B IFIH1 F11R SLC43A3 IGF2BP2 APLNR GBGT1 CD302 FRZB ECHDC3 SEMA3A CTSS LCTL VNN1 ADGRG5 SLC18A3 FILIP1L TIMD4 CAMK2A MYO1F TIMP1 RIBC2 IGFN1 WNT4 GADD45A COL6A3 HCN1 C7orf57 LOXL4 A2M SLC17A6 APBB1IP CA3 GFRA1 LHX5 DEF6 ALOX5 CCL20 HS3ST3B1 EMP3 EMX1 SERPINA3 SLC34A2 ZC3H12D NUAK2 MNX1 PCDHA5 SCIN TMEM119 MX2 HTR1A CIMAP3 THBD UNC13A NCF1 CYP19A1 ZBP1 OLR1 SIRPB2 LRGUK SLC7A7 CH25H COL6A2 MS4A4A FGFBP3 IGLL5 IL1R1 LRAT PLA2G2A MILR1 CCN1 LCP1 CAV1 PPP1R42 C19orf38 IL1RN SLFN12 FAM20A CRYM TMCO4 RYR2 ANGPT1 HP OTOS CYTH4 PLCB2 GPR22 TGFB2 CACNA1I PLEK2 STXBP2 CAV2 TCAF2 HOXA4 LTF DOCK2 DNAI4 CD93 RFPL2 CD109 COXFA4L3 PRMT8 NKX2-5 TNNT1 ITGB4 GNGT2 TEKT1 RAB42 SIT1 F13A1 OCIAD2 GBP3 HLA-DQA2 CPNE9 HYDIN CD44 EMILIN2 OLFM4 HIPK4 ATP2B3 THBS1 CD69 KRT18 ALOX15B MAP7D2 PYCARD SLC8A2 MICB PLEKHS1 FKBP9 EVC2 FCGR3B IL6 KCNIP2 JUNB SAA1 PAX5 AOX1 DUSP9 SLC37A2 NAMPT SEC61G MYO1G IL1R2 VIM GDF15 LSP1 COL1A2 TREM1 CUX2 CEACAM4 TUBB6 SNX20 MS4A6A INMT ITGBL1 WSCD2 IL1B CFB CASP8 CSF2RA PLD4 IGF2BP3 TRIM67 EPHA10 UPK3A GDF5 ITGA5 SOCS2 BDKRB2 DDR2 SIGLEC8 BLNK CFAP144 GZMA CXCL11 KMO ITGB3 MYOD1 ST14 SRPX2 DDN CEBPE CXCL13 SP100 FPR1 MAMDC2 CBLN2 C1RL LYN HPD SIGLEC7 TLR1 NEUROD2 ECM2 GPRC5A DPEP1 LAMP3 APOL6 SECTM1 FERMT3 OLFML2B HLA-B PIK3AP1 HCLS1 EPHX3 BIN2 SV2B PCDH20 HLA-DQB1 TAFA3 PCSK2 TMEM150B TCIRG1 C5AR1 P2RY13 SBSPON DERL3 RNASE3 IRF6 GMNC CALHM1 PRR15 STAC FBXO17 PNMA5 SULF1 SOCS3 CD79B RHBDF2 ABCC3 ADAM11 TRIM22 NCKAP1L VENTX TENT5B CLVS2 SLAMF7 GPR160 MMP7 PTGS2 ADGRE1 PIK3CG HSPG2 LILRB1 ADAM28 CD3D HSPB6 KCNS1 MS4A4E CMKLR2 ARHGDIB LCK NLRP4 GJD2 KCNK12 GFAP SYNM PYDC1 SLC12A5 SCRT1 VGLL3 SPEF1 SLC2A5 WAS P2RY2 CARTPT INSM2 LIPM ZMAT4 CGAS FAM181A IL10RA FZD6 TGFBI CD2 CPAMD8 FCER1A ABI3 RBFOX1 NEUROD6 CCL4L2 CPA4 IER3 LILRA5 RPS6KA1 KCNC2 APOC2 CPED1 MPPED1 LRIT2 CFAP99 INHBA PSTPIP2 CD33 KLHL6 FXYD5 GZMK GBP4 MYH7 STC1 S100A11 VNN2 GEM ESM1 FCER1G CD3E GSAP PLSCR1 PDPN GPR82 ADAP2 EYA4 MEDAG TRPM8 SLC16A12 KLHDC7B PARP9 SYT16 PIPOX FGFRL1 MPZL2 ASPN SLC17A9 CFAP54 CTSH FHAD1 CABP4 FAM180B CHRNA1 TPPP3 CARD16 LRRC61 CYP1B1 SIGLEC11 SYNC LILRB3 GMFG MXRA5 ST6GAL2 ARMC3 FRRS1 CRYBG1 SLC17A8 COL4A6 ACTN1 SYT13 C7 PEAK3 SDC4 TNFRSF8 CKMT1B IRX5 CHRNB2 IL2RB ARHGAP15 MAL2 COL1A1 KRT8 ITGA3 SEZ6L2 SHOX2 NLRC4 FAM81B GPR157 EFEMP2 DRC12 UBD ANKRD22 ALOX12B CYSLTR1 FADS6 CD274 PDZK1IP1 MT1H SERPINH1 PAPPA2 IGFBP2 GSDMC S100A6 SHC3 ALX4 RSPH1 SAMD9L DDIT4L RIMS1 CHGA PAMR1 ITK INSL3 CD300LF SYTL3 STING1 CREG2 HOXB2 IQGAP2 UNC79 CD6 CCL8 SLC44A3 GABRE NFKBIZ QNG1 FCN1 PRR32 GPR34 RASEF SCN7A FGFBP2 SASH3 HRH3 FCGR2A HECW1 WDR38 TCIM C8orf34 DYNLT5 PLAUR ROR2 SERPINA1 ADPRH ACTA2 SIGLEC14 STEAP3 BLK TNFSF14 TRHDE PRAM1 CSF3R BST1 APOA2 PTGER2 RGS10 RASAL3 CD74 CEACAM21 TEAD4 C3 MYL12A GRIN3A HLA-F RAC2 PVALB SLC47A2 PTPN5 CD300LB CIMAP1B TTR SELPLG SERPING1 ANXA2 ZNF676 IFI44L CLCF1 RIPK3 TNFAIP3 SMPX SHISAL2A DLX3 CD300C OR2I1 APOBR CFAP107 COL17A1 SPINT1 MS4A7 ELF4 ENPEP CAPSL TAFA2 MMP9 TGM5 TNF HLA-DMB DGKK NKG7 CRTAC1 NALF1 WDFY4 TMEM176A GBP2 VASN ASGR2 BATF EN1 CIDEA RSAD2 LPCAT2 DSG2 RASSF9 TCF24 GNG13 TSTD1 CFH LPAR5 HOXA5 HLA-DMA HFE RASGRP4 HTR6 ACP3 SP140L COL5A1 FAM114A1 RAB32 CDHR1 NTS S100A3 TTC12 CP FGF20 FCGBP PRKCG NR4A3 HOATZ KCNK3 VSNL1 SKAP2 CD86 TNFAIP8 CFAP161 TNNT2 HOXB4 TNFRSF11A UNC93B1 EMB RGS18 PRICKLE3 TBXAS1 IL2RG KRT17 DEPP1 MYBPH BANK1 PLAAT4 MYOF PLP2 PARVG CFAP100 ITGB2 GSX2 ANXA1 NYAP2 GLIS3 EFCAB12 ARSI BCAT1 SPATA17 CXCR3 STOML3 GSDMA GNA15 AIF1 TMC3 PHYHIP CD40 CISH CMPK2 C1QC TLR3 OAS2 RHOD MTUS2 ALDH1A3 IRF1 RTP5 VSIG4 HGF CD300LG GABRA1 ELAVL2 DHRS9 ABCA4 P2RY8 NRGN DES PHEX CD1C PRLR MMEL1 FLNC TUBA1C HSD3B7 ADAMTS1 RDH10 ACTG2 INSL5 MORN5 KCNK4 CARMIL2 SOWAHD FTL CTSW HLA-DQB2 CPXM2 SEZ6L MAP1LC3C CCL5 SYN1 SYNPR ST8SIA3 TNMD AREG ELK3 CASP1 LPAR6 FNDC7 SMIM3 CST7 S100A8 FCGR2B ECRG4 RPRML GALNT3 TMPRSS3 ZDHHC22 SERPINB1 PTAFR ASIC4 RUNX1 CCDC8 C3AR1 SFRP4 MMP1 NSUN7 COL5A2 CHI3L2 RSPH4A RAB38 IFI6 DNAI3 KCNJ5 NSG2 LAIR1 FEZF1 TNFAIP6 IQUB DPYD CD7 DACH2 DKK1 FUOM DHH STMN2 SMIM32 CCL19 KCNMB1 TFCP2L1 LHX3 EGF CXCR4 BMX CXCL8 ITPRID1 TMEM61 C1orf87 GALNT5 MYT1L TYROBP GABRG2 TNFRSF1B FCGR2C HOXA2 RPE65 VAV3 ROPN1L CCDC89 RIMS2 CES1 SQOR MMRN1 DNAAF3 DMRTA2 RCSD1 LOXL2 SERPINA5 SHISAL2B CCL3L1 ADA2 SCN2A XAF1 SOWAHB UNC13C ADAMTS3 DOK2 CHST6 CEBPD VSTM1 PTPRC RGS1 PODNL1 IL18 CLEC7A PROS1 FAM163A CAMKV LAIR2 PI16 MAP3K8 SPRY1 MMP3 TLR2 EVI2B HSPA6 INA EIF4E1B HOXA10 SIGLEC10 VCAM1 TMEM130 HTR5A NEFM DLEC1 RUBCNL FES SRRM3 TBR1 APOL1 RAB3C TESPA1 MCF2 CCR7 FOXJ1 SKOR2 DRC1 TMEM176B FOSL1 MS4A14 C4A B3GNT7 DKK2 NCMAP CYBA L1CAM CFAP276 OR14I1 LGALS9 MMP14 COLEC12 IL27 IKZF1 P3H2 LY86 IL10 AOAH EPSTI1 SPP1 IBSP DENND2D EVA1C AGR3 DNAH5 ADAMTS15 DAPL1 CTSC LAT2 SVOP ARHGAP25 TNNI2 TASL TREML1 MX1 PHETA2 SCGN GZMB TIPE2 CCL17 RUNX3 CALB1 SNAI1 LYL1 IFITM3 AHR ARHGAP18 GPR6 NFATC2 PLA2R1 IFI30 GRIN1 OASL HLA-DOA SOCS1 TLR7 DIRAS3 HOXA7 IQGAP1 CD53 LOX TKTL1 SH2D2A CYP4F3 FAM177B CASP4 CFAP45 ZFR2 CYTL1 SYCE1 LPIN3 CHI3L1 C19orf84 MUC6 GCK CD68 JHY CXCR2 CALHM6 DRC7 UCP2 CFAP73 SAA2 CXCL10 CACNG3 P4HA3 THEMIS2 GPR132 FPR2 KCNJ11 CIITA SLC16A5 SSTR2 CABP1 KCNQ1 AQP9 RPH3A HMCN2 CX3CR1 NMI EGR2 ARPC1B BEND4 GPR183 MSN IFNLR1 HK2 COL4A2 ITGAM ZFP36 SLC10A6 COL12A1 IFI44 IL16 TMEM151B CDH9 HLA-C TRIM38 G6PC2 SWAP70 IL7R KYNU C1QB ZNF474 P2RY6 RBFOX3 XKR8 ARHGAP30 B2M PSD DNAI7 EFEMP1 LRRC18 RXFP1 DAPP1 APOL4 UCN2 PTGER4 LST1 TRAF3IP3 CNN1 MZB1 GRM2 IGFBP7 RHOV TNFSF8 CDCP1 ITGAX LY96 CCL1 HTRA3 MAP3K7CL GSDMD AEBP1 NCF4 XIRP1 SIX6 RNASE6 HSPB7 JPH3 KLK7 ISLR LYPD8 CHRM1 RIBC1 ARSJ SELE CNTN6 EMP1 SCGB1D2 LTBP1 CLEC2B LY75 ENO4 ATP2A3 AKR1B10 PDLIM4 FABP4 TMEM106A SLAMF6 PRAME PIK3R5 GABRB3 FCGR1A SLC6A7 CCL2 TFEC PKIB GJA3 MFAP4 CATIP G0S2 PNPLA5 KCNS2 C6orf141 LILRB4 GLIPR1 MCHR2 TNFRSF10C KCNV1 SP140 NGFR C6 COL21A1 MADCAM1 MNDA RUNX2 CCL4 RYR3 HLA-DRB1 DSC2 TRPV4 CD19 GIMAP2 TLR6 ISG15 SLC2A9 CD37 CCK GADD45B PRR29 DNAH9 SIRPB1 CEBPA FSTL1 TGFBR2 PDGFD CSF1R PAX3 AQP1 SAMD9 CACNG2 GPR65 CLEC5A BCL2A1 C2CD4A RGS16 TLR8 MMD2 SH3TC1 OAS1 LRRIQ1 OAS3 CCR5 AMIGO2 SSC5D BARHL1 CCL18 IDO1 DYNLRB2 CFAP90 OSM SLC16A3 ARHGAP9 FCGR3A CELF4 ZNF99 C11orf87 BHLHA9 CLEC12A SLC4A10 MAST1 TOM1L1 CHODL IL2RA C10orf105 GPR179 CTXN3 FOS SLA LIF CFAP43 APOH PRF1 DAW1 MAN1C1 SAMSN1 MCUB CD4 MOXD1 HTR3B ATCAY CD8B CFAP61 RTN4R LGALS3 PCED1B GPNMB MSR1 FCAR KCNB2 ITGB7 TLR10 NDNF C1QA BST2 NLRC5 ITIH2 BTBD19 BLACAT1 SOD2 ALPK1 ICAM1 PSORS1C1 RAB11FIP1 LAPTM5 TRIM6 IL13RA2 TMEM71 MPEG1 CTSZ IRF8 GLS2 ERP27 SULT4A1 MARVELD1 AQP5 VWC2L SLC11A1 PCOLCE BIRC3 LCN2 SCRT2 IL13RA1 PLAU CAMK1G TRIM61 HOXA3 KCNE3 DOC2A FN1 IRF7 TEX26 CD36 SSTR3 FBP1 CFI WT1 TUNAR LUM MYH11 STAR C3orf80 CSTA OSMR FGL2 RBM47 PARP14 LYZ RBP1 ANKRD55 CHRNA9 HLA-DPA1 SERPINF1 TMC8 CLEC10A GAPT PTX3 OTP HOXB7 VDR PRND MET SLC1A5 CNTF HPGDS KIAA0040 LILRA1 CLEC18B SLC35D3 PYGL AZU1 ASB5 CAMK4 PARP15 GNG12 RGS22 MMP24 WWTR1 STRA6 RNASET2 CMTM7 LILRA6 FNDC1 CD70 SYK CKMT1A S100A10 SLC30A3 SIGLEC1 CLIC6 SERPINB2 SAPCD2 CLEC17A TMT1B COL14A1 ALDH3A1 POSTN GABRA3 MFAP5 SMIM18 GMPR PLEKHA4 CFAP77 C1orf162 F3 CD84 LILRB2 PTGS1 RNASE4 STAB1 MMP19 HERC5 SHROOM3 OLFM3 LHFPL2 ADAMTSL4 CD300A DLX2 TAGLN2 LRG1 S100A9 MT1A GBP1 SLC16A4 SOHLH1 EBI3 OLFML1 CTLA4 SRRM4 IGSF6 TRPM3 LILRA4 COL3A1 EPCIP CD5 HLA-G TMEM196 MARCO TSPAN2 TREM2 MIA CLEC4F PLCG2 MAOB HCST PCDHGA3 CD163 SNCB ISG20 GNLY CCL21 NWD2 APOBEC3D HTR2B DPP4 CCL22 ACTL6B CELSR3 C1R SLC14A2 APOBEC3F CYP2D6 KDELR3 AMER3 NGB PLVAP ABCC8 CDK5R2 TP63 ITGAL LRRN4CL HAVCR2 SUSD2 LCN9 SPATA18 DTHD1 SPOCD1 BATF3 CNNM1 TNFRSF11B COL15A1 EFHC2 DOCK8 STX11 GJA5 IRF5 HAPLN1 PDCD1 ANKRD45 LOXL1 CLDN23 C1S GBP6 SHISAL1 LGALS1 HOXB3 HOXA1 SLC15A3 PDCD1LG2 MRC2 CST6 SIGLEC9 HTR1E APOBEC3G CFAP95 VAMP5 KRT222 SCIMP CTF1 KCNH7 VGLL2 SYT4 OPTC SPN KCNK5 GABRB2 OGN NPNT NOG IL15 HLA-DRB5 SRGN RASSF10 TMIGD3 MGP PAK3 IL15RA SLN GATA4 CD58 ARL11

Column: DataSheet_1.xlsx-Table_6-Unnamed_1
Caption: the lower the purity of the tumor. were distributed between -3422.599 and 3762.907 ( **Supplementary Table 1**)  Click here for additional data file
Genes (100): ISLR2 CD74 IFI30 HLA-DMA GBP1 HFE IRF8 HLA-E HLA-DOB TAP1 SH2D1A RSAD2 LAIR1 SELPLG HLA-A IGSF22 CXCL11 CD53 IL2RG HCK C1QA CSF2RB CCR1 FGL2 LAPTM5 HLA-DOA IFI44 CD3D DOCK2 SLA CORO1A SELL AIF1 HLA-DRB1 RAC2 TFEC HLA-DQA2 IGSF6 MNDA IFIT3 CCR7 HLA-B CCL5 SLC7A7 HLA-G MS4A6A HLA-DQA1 C1QB IL10RA ITGB2 STAT4 PIK3CD RNASE6 IL7R IFI44L HLA-DMB GMFG CD163 OAS2 KLRK1 HLA-DRA HLA-DPB1 HLA-DRB3 OAS1 HLA-C IGSF21 HLA-DRB4 CCR2 LST1 IGSF5 ARHGAP15 IGSF1 IGSF8 HLA-DQB1 HLA-DPA1 INPP5D FCER1G CD2 STAT1 GZMK GZMA MX1 MS4A4A IGDCC3 CD48 TYROBP HLA-F HLA-DQB2 OAS3 IGSF11 HLA-DRB5 SLAMF1 SAMSN1 SLCO2B1 LCK HCLS1 CXCL9 CXCL10 PTPRC IFIT1
